Paper: PMC10035598
Gene lists read by software from the paper's tables and supplementary files (Rummagene). Names were converted to human gene symbols, whatever the organism studied; row order is not kept.

Column: Data_Sheet_1.docx-2-Index_layer; Data_Sheet_1.docx-3-Item_code; fpsyg-14-1049530.nxml--Unnamed_0
Caption: method are shown in Table 1. The detailed procedures of weighting are available in **Supplementary material**  Click here for additional data file
Genes (10): AFF2, COG1, COG2, COG4, COG3, COG6, AFF3, AFF4, COG5, AFF1
